Source: Rummagene, which extracts columns of genes from supplementary tables. Genes are given as human symbols even where the study used another organism, and not in the table's order.

Genes (12): PSMD1 RPS13 RPS15 RPS16 RPS17 RPS18 RPS19 RPS20 RPS21 RPS23 RPS24 RPS5
Column: ijms-22-11211.nxml--Peptide
Caption: Sun et al. 2020. SARS-CoV-2 S proteins peptide sequences (purity >90%) are summarized in **Table 5**  Sequence and position of SARS-CoV-2 S protein peptidesS1S2S3S4S5S6S8S9S10S11S12S13S14S15S16S17S18S19S20S21S22S23S24

Paper: PMC8537212
